Paper: PMC12870385
Source: Rummagene, which extracts columns of genes from supplementary tables. Genes are given as human symbols even where the study used another organism, and not in the table's order.

Column: 40478_2025_2192_MOESM11_ESM.xlsx-proteomics_data_summary-ID
Genes (18): PPP3CA CSNK1E MAPK14 PPP1CA PPP3CB PPP3CC CSNK1A1 IKBKB MAPK11 PPP1CB PPP3R1 CSNK1G1 CSNK1D PPP1CC CSNK1G3 CSNK1G2 IKBKG TTBK1
